Paper: PMC7581453
Source: Rummagene, which extracts columns of genes from supplementary tables. Genes are given as human symbols even where the study used another organism, and not in the table's order.

Column: SCT3-9-1331.nxml--CD
Caption: Finally, AML LSC display various immune checkpoint antigens, including CD47, PD‐L1 (CD**2**)  Expression of checkpoint molecules on CD34+/CD38− and CD34+/CD38+ stem and progenitor cells in AML aCD34+/CD38+CD28CD47CD80CD83CD86CD243CD273CD274CD279CD366
Genes (11): ABCB1, CD274, CD28, CD34, CD47, CD80, CD83, CD86, HAVCR2, PDCD1, PDCD1LG2
